Paper: PMC6930262
Source: Rummagene, which extracts columns of genes from supplementary tables. Genes are given as human symbols even where the study used another organism, and not in the table's order.

Column: 41598_2019_56391_MOESM1_ESM.xlsx-Primer_sequences-Unnamed_0
Caption: of potentially contaminating genomic DNA. The primer pairs used are shown in Supplementary File **S1**  Supplementary Information
Genes (36): ACSL3, APOA1, APOA4, APOC2, AQP10, AQP3, AQP4, AQP8, ARG1, ASS1, CFTR, FABP1, FABP2, FABP6, FASN, GAPDH, INSR, KCNJ13, LEAP2, LPL, MME, PCK1, RPL4, SLC1A1, SLC1A4, SLC1A5, SLC27A2, SLC27A4, SLC2A2, SLC38A2, SLC5A1, SLC6A19, SLC7A6, SLC9A2, SLC9A3, TRPV6

Column: 41598_2019_56391_MOESM2_ESM.xlsx-Differently_expressed_genes-Differently_expressed_genes_at_the_cutoff_criteria_of_the_fold_change_1_5_and_P_0_05
Caption: genes, 28 genes were up-regulated and 92 genes were down-regulated (details in Supplementary File **S2**)  Supplementary Information 2
Genes (144): A1CF, ABCC2, ABCG2, ABCG5, ACADL, ACE, ACE2, ACOD1, ACOT12, ACP2, ACSL3, ADGRG6, AGR2, AHCYL2, AKR1E2, ANKRD22, ANO6, ANPEP, AOC1, APOA1, APOB, AREG, ASNS, ASS1, CD3D, CD3G, CDHR2, CERS6, CES1, CHI3L1, CLCA4, CPO, CSRNP3, CYBRD1, DAB1, DMBT1, DPP4, EMP1, ENPEP, EPHB2, EXPH5, FABP1, FABP2, FABP3, FBP1, FBXL4, FLVCR1, FRRS1, GBP1, GBP2, GCLC, GK, GPX2, GRAMD2B, GZMA, HEXB, HK2, HMGCS1, IFIT3, IFITM3, IQGAP2, ITM2C, KCNJ13, KRT18, LAPTM4B, LEAP2, LPL, LRAT, LRRC66, MAMDC4, MCOLN2, MELTF, MEP1A, MFSD2A, MME, MMP13, MTTP, MUC13, MX1, MX2, NAALADL1, NAPEPLD, NEU1, NPC1L1, NRG1, NTS, OAT, OTC, P3H2, PARP15, PCK1, PDZK1, PEPD, PGM1, PIGR, PLA1A, PRKG1, PRLR, RBP2, REG4, RPS6KA5, S100G, SCT, SDR16C5, SECISBP2L, SELL, SFN, SI, SLC13A1, SLC15A1, SLC1A1, SLC23A1, SLC25A15, SLC25A27, SLC27A4, SLC35F5, SLC35G1, SLC39A14, SLC39A5, SLC3A1, SLC46A3, SLC4A4, SLC5A1, SLC6A19, SLC6A8, SLC7A7, SLC9A2, SMPDL3A, SMPDL3B, SPP1, SPTLC3, SQLE, TCN2, TIMP1, TM7SF3, TMC5, TRPA1, TRPM6, TSPAN1, UBD, USP18, VNN1, XPNPEP2, ZFP30

Column: 41598_2019_56391_MOESM2_ESM.xlsx-Filtered_genes-Flitered_genes_with_compelte_message_including_gene_symbol_description_fold_change_p-value_and_GO_biological_process_ID
Caption: genes, 28 genes were up-regulated and 92 genes were down-regulated (details in Supplementary File **S2**)  Supplementary Information 2
Genes (99): ABCC2, ABCG2, ACADL, ACE, ACE2, ACOT12, ACSL3, ADGRG6, AGR2, AKR1E2, ANO6, ANPEP, AOC1, APOA1, APOB, AREG, ASNS, ASS1, CD3D, CD3G, CDHR2, CERS6, CHI3L1, CPO, CSRNP3, CYBRD1, DAB1, DMBT1, DPP4, EMP1, ENPEP, EPHB2, FABP1, FABP2, FABP3, FBP1, FLVCR1, GBP1, GBP2, GK, GPX2, GZMA, HEXB, HK2, HMGCS1, IFIT3, IFITM3, ITM2C, KCNJ13, LEAP2, LPL, LRAT, LRRC66, MEP1A, MME, MMP13, MTTP, MX1, MX2, NEU1, OAT, OTC, P3H2, PCK1, PGM1, PRKG1, PRLR, RBP2, SDR16C5, SELL, SFN, SLC13A1, SLC15A1, SLC1A1, SLC23A1, SLC25A15, SLC25A27, SLC27A4, SLC39A14, SLC3A1, SLC46A3, SLC4A4, SLC5A1, SLC6A19, SLC6A8, SLC7A7, SLC9A2, SMPDL3B, SPP1, SPTLC3, SQLE, TCN2, TIMP1, TRPA1, UBD, USP18, VNN1, XPNPEP2, ZFP30
